Paper: PMC8190306
Source: Rummagene, which extracts columns of genes from supplementary tables. Genes are given as human symbols even where the study used another organism, and not in the table's order.

Column: 41467_2021_23579_MOESM10_ESM.xlsx-Sheet1-Entrez
Caption: We further clustered each gene set into co-expressed gene groups (see Methods). Supplementary Data 5–**9**  Dataset 9
Genes (43): ADAM19, AGO4, ARRB2, B3GNT2, C4orf46, CD69, CEP295NL, FNDC3B, GAB1, GPCPD1, HIP1, LIMD1, MED13L, MICOS10, MLXIP, OR2A14, OR2A42, OR52K2, OSBPL10, PAQR8, PGS1, PILRA, RAB3D, RBMS2, RBPJ, RPL21, RPL24, RPS25, SERF2, SIGLEC5, SIRPD, SLC13A4, SNX5, SRA1, SVIP, TAS2R39, TIRAP, TMA7, TTLL3, YEATS2, ZNF384, ZNF592, ZSWIM6

Column: 41467_2021_23579_MOESM9_ESM.xlsx-Sheet1-Entrez
Caption: upregulated genes in the skeletal muscle, long-term training meta-analysis (Fig. 5 and Supplementary Data **8**)  Dataset 8
Genes (429): A2M, ABHD1, ABR, ABTB2, ACE, ACIN1, ACO2, ACTR6, ACVR2A, ADAMTS12, ADAMTS2, ADCY4, ADCYAP1R1, ADGRL4, AK9, ALDH1A1, ALDH1B1, ANGPT1, APC, APH1B, APLNR, ARHGAP21, ARHGEF15, ARID4A, ARID4B, ARL15, ASAP2, ASB16, ASH2L, ASPH, ASPN, ATF4, ATG16L1, ATG2B, ATG7, ATP2B2, ATP5F1B, ATP5MC2, ATP6V0A2, ATP8A1, ATXN1, AVPR1A, B2M, B3GNT2, BACE2, BGN, BLVRA, BMP5, BOLA3, C1orf54, CA4, CALD1, CAMLG, CAND1, CAPN7, CARD6, CAV1, CBR1, CCDC102B, CCDC112, CCDC28B, CCDC59, CD14, CD24, CD300LG, CD34, CD44, CD93, CDC73, CDK6, CECR2, CEND1, CEP63, CHAF1B, CHST1, CLCN3, CLDN5, CLEC14A, CLEC2B, CLTCL1, CNN3, CNOT7, COL15A1, COL1A1, COL4A1, COL4A2, COL5A2, CPEB2, CPT2, CRADD, CREBZF, CSGALNACT1, CTTNBP2NL, CXCR6, CYB5A, CYP4X1, DAB2, DIXDC1, DOP1A, ECSCR, EDNRB, EEA1, EED, EFNA1, EGFR, EHD2, EHD3, EIF2B3, EIF4A2, ELK3, ELOB, EMD, ERBIN, ERLIN2, ESCO1, EVI2B, EXOC4, EXOSC10, EXOSC3, EXTL1, F2R, FABP4, FAM131A, FAM184B, FBXO11, FCER1A, FCGR2C, FRY, FSCN1, FZD7, GAS2L3, GASK1B, GATD3, GGT7, GHITM, GIMAP4, GIMAP7, GIN1, GNG11, GOLGA8B, GON4L, GPATCH1, GPLD1, GPX8, GUCA1A, GUCY1A1, H4C3, HAPLN3, HAUS2, HBZ, HDAC3, HECTD4, HECW2, HIF1A, HLA-B, HLA-DRA, HLA-F, HLF, HMGXB4, HNRNPLL, HOXB6, HSD17B12, HSPB2, HSPG2, HTT, HYCC2, ICAM2, ID3, IFI27, IFI44, IFI44L, IFITM3, IFT25, IGF2, IGFBP2, IGFBP3, IGFBP4, IGFBP7, IKBKB, IKZF2, IMMP1L, IQCK, ITGA1, ITGA3, ITGAD, JUP, KAT14, KAT7, KBTBD7, KCNC4, KCNJ12, KCNJ8, KDM3B, KDR, KIF16B, KIF20A, KLHDC1, KLHL5, KMT2C, KMT2D, KRCC1, LAMA4, LAMB1, LGALSL, LIPA, LMTK2, LONRF2, LRRC28, LRRC3B, LRRK2, LSM11, LY6H, MALT1, MAP4, MAPK12, MAPK8, MARCKSL1, MARF1, MBNL3, MCAM, MCM8, MCTP1, MECOM, MED12, METTL14, METTL21C, MGLL, MIEF2, MLLT10, MLYCD, MMAB, MMRN2, MRPL35, MS4A4A, MS4A8, MSH6, MSRB1, MSTN, MTDH, MTERF4, MTMR3, MYNN, MYO1B, MYOZ3, NBAS, NCOA3, NDFIP2, NDUFS2, NEK1, NEK10, NFATC1, NFIB, NFXL1, NID1, NIPBL, NNAT, NRP1, NUP160, NUP50, ODR4, OGN, OLFM4, ORAI2, P2RX6, PANK2, PAQR3, PARN, PARP4, PAX3, PAXIP1, PCDH17, PCSK5, PDPN, PECAM1, PECR, PFDN4, PGAP1, PGBD4, PHIP, PHKG1, PHOSPHO2, PIK3AP1, PKD1L1, PLEKHO1, PLK2, PLS3, PMS1, POGLUT2, PPHLN1, PPIB, PRCP, PRIMPOL, PRKAB1, PRMT7, PRRT2, PTCH1, PTGDS, PTPRS, PWWP2A, PXDN, RAB3A, RAB9A, RALGPS1, RAMP2, RASGRP3, RBBP6, RBM23, RBM27, RC3H2, REEP6, REPS1, REXO2, RGL1, RHOC, RLF, RMND5A, RNASE1, RNF111, RNF214, RTTN, RUNDC3A, RYK, SARDH, SCN4A, SEC11C, SERPINH1, SETX, SF3A3, SGF29, SGPL1, SHISA4, SIRT5, SLC16A14, SLC16A3, SLC1A4, SLC25A25, SLC25A42, SLC2A3, SLC38A3, SLC9A6, SNRNP48, SNRPN, SNW1, SRGN, ST8SIA2, STAG1, STAG2, STK4, STMN2, STX8, SUDS3, SULF2, SULT1C4, SUZ12, SVEP1, SVIL, SWT1, SYT11, TAB2, TACC1, TAGLN2, TANGO6, TBC1D24, TBK1, TCEA1, TCEANC, TCF4, TCN2, TEK, THPO, THUMPD2, TLE1, TLN2, TM4SF1, TMBIM4, TMEM128, TMEM131, TMEM63C, TMLHE, TNFRSF10B, TOMM7, TPCN1, TPM1, TPM4, TRIM16, TRMT112, TRMT44, TRUB2, TSN, TSPAN13, TSPYL2, TUBGCP6, TUSC3, TXLNB, TXNDC17, UBA7, UBAP2, UBE2G1, UBN2, UFD1, UFL1, UGT3A1, UNC13B, UNC13C, UQCRQ, USP46, USP6, UTP23, VCAM1, VEGFB, VEGFD, VPS13C, XIAP, ZBTB24, ZBTB40, ZC3H14, ZIC1, ZNF138, ZNF148, ZNF24, ZNF248, ZNF280D, ZNF384, ZNF510, ZNF543, ZNF652, ZNF710, ZNF783, ZSCAN30

Column: 41467_2021_23579_MOESM8_ESM.xlsx-Sheet1-Entrez
Caption: Dataset 7
Genes (35): APAF1, ARHGEF2, BTN2A1, C19orf33, CCR3, CPD, CRKL, DIPK2A, E2F3, FBXO34, GALNT3, GNA13, GYG1, HBB, HSP90AA1, MAST3, MCL1, MICB, MIDN, MORC3, NFE2L1, OSTM1, PAFAH1B1, PPP1R12A, PSD4, RBX1, RNF145, RSBN1L, SLC2A3, TBK1, TMEM33, TOB1, TSHZ1, USP38, ZNF786

Column: 41467_2021_23579_MOESM7_ESM.xlsx-Sheet1-Entrez
Caption: Differential expression of 7**6**  Dataset 6
Genes (531): ABHD17C, ABRACL, ACAA1, ACADS, ACKR3, ACOT1, ACOT9, ACSL1, ACTC1, ACTN3, ACTR3, ADCY9, AK1, ALDH18A1, ALDH4A1, ALDH6A1, ALG14, ALG2, ALG8, ALPK1, AMIGO1, ANGPTL4, ANK1, ANKRD9, ANO5, AP1M1, APAF1, ARHGAP17, ARHGAP26, ARHGDIB, ARL14EP, ARL6IP5, ARMC10, ARNT2, ARPC3, ART3, ARVCF, ASB10, ASB11, ASB2, ASF1A, ASPA, ATG14, ATP2B1, ATP5IF1, ATP6V1A, ATP6V1E2, AURKA, AVIL, AZI2, B3GALNT1, BAG2, BAZ1A, BCL6B, BCOR, BEST3, BEX4, BGN, BORA, BRCC3, BTG3, C10orf62, C15orf61, CA2, CA3, CA8, CADM2, CALU, CAPN2, CARNS1, CASKIN2, CBFA2T3, CBX6, CCDC69, CCDC91, CCT5, CD63, CD68, CDC34, CDC37L1, CDC42EP1, CDC42EP3, CDCA7L, CDKN1B, CDNF, CEP85, CETN3, CFI, CGAS, CHMP4A, CIAO2B, CIPC, CIROZ, CLCN1, CLIP1, CNDP2, CNN2, CNOT12, CNRIP1, CNTNAP2, COA7, COL7A1, COQ10A, COQ3, CPEB3, CPT1B, CPTP, CSNK2A2, CSPG4, CSRNP1, CTH, CX3CL1, CXCL2, CXXC5, CYLD, CYRIA, CZIB, DAPK2, DBNL, DDIT4, DDN, DDOST, DECR2, DENND6A, DEPDC7, DERL2, DGKD, DHRS7C, DHX33, DNAI4, DNAJB1, DNAJC10, DNMT1, DOC2B, DOK7, DPF1, DRC4, DUSP23, DUSP26, DUSP8, DYSF, EBNA1BP2, ECI1, EEA1, EGR1, EGR4, EIF2AK3, EIF2B4, EIF3D, EIF5B, ELFN1, ELK3, EMC9, ENPP4, EPHA2, ERF, ETFDH, EXTL1, FAM13B, FAM151A, FAM219A, FAM43A, FAM53B, FAM78A, FBXL6, FBXO30, FEZ2, FHL2, FHOD1, FKBP5, FLRT2, FLT1, FLYWCH1, FMC1, FNBP1, FOXO1, FOXRED2, FRMPD1, FSD1L, FUNDC2, FXN, FYTTD1, G6PC3, GABARAPL1, GALNT15, GANC, GARIN5A, GAS2, GATA2, GCDH, GCLM, GIMAP6, GIMAP8, GJA4, GMDS, GMFG, GPAT3, GPR157, GPT2, HADHB, HAVCR2, HECTD2, HERC1, HES1, HEY2, HGS, HIBADH, HOMEZ, HOXA13, HSF4, HSPB6, HTATIP2, ID1, ID2, ID3, IDH2, IDI1, IDI2, IFI6, IFIT1, IFRD1, IL10RB, IL12RB2, IL17D, IL6R, IMP4, IMPDH2, IRF2BP2, ISCA2, ITGB2, ITIH4, ITPA, ITPRID2, JARID2, JSRP1, JUNB, KCNC4, KDELR2, KDSR, KIAA0513, KLF2, KLF5, KPNB1, LAMB3, LBHD1, LBP, LDHD, LDLR, LGALS4, LGI4, LIAS, LMAN2L, LMNA, LMO1, LPIN1, LPL, LRP3, LRRC8B, LSMEM2, LTAP1, LTBP4, LTV1, MAFF, MAFK, MAP10, MAP2K3, MAP3K14, MAST2, MAT2A, MBP, MEF2C, MIMS2, MKNK2, MKRN2, MLYCD, MMP28, MN1, MNDA, MOB3C, MPV17L, MRPL16, MRPL35, MRPL41, MRPS33, MRS2, MSANTD3, MSL3, MSRB2, MTCH1, MTHFR, MTRES1, MVD, MVP, MXRA5, MYBPH, MYD88, MYH7B, MYLK2, MYLK3, N4BP2L2, NAP1L4, NCBP2, NCOR2, NDUFB7, NEDD9, NENF, NET1, NEXN, NFATC1, NKAPD1, NME1, NMNAT3, NOAZFP, NOC3L, NOL3, NOL4L, NR0B2, NR3C2, NR4A1, NR4A2, NR4A3, NRARP, NT5DC3, NTF4, NTMT1, NUDT16, NUP93, NXT2, ODC1, OPTN, OSGEPL1, OSGIN2, OSTC, P2RX5, PABPC4, PAK1IP1, PANK3, PANX1, PBDC1, PCF11, PCMTD1, PDGFB, PEBP4, PEG10, PERM1, PES1, PHLDA3, PIK3R3, PLA2G15, PLEKHA1, PLEKHB2, PLEKHO1, PLP2, PLPP3, PLPP7, PMM2, PMP22, PNPLA4, PPARGC1A, PPFIA4, PPM1D, PPP1R1A, PPP2R1B, PPTC7, PRDM4, PREPL, PRKAG2, PRRG1, PRSS50, PTOV1, PTPN3, PWP1, PWWP3B, PXMP2, PYCR1, RAB3IP, RAB4B, RABGGTB, RAI2, RAMP1, RAMP3, RAN, RARRES1, RASSF1, RC3H1, RCC2, REEP2, REEP6, RELT, RERE, RHBDD2, RHOC, RICTOR, RILP, RIMKLB, RNF114, RNF125, RNF149, RNF152, RORC, RPGR, RPN1, RXRA, S100A1, S100A3, SAA1, SAA2, SAMD4A, SAMD8, SAMM50, SCGB1D2, SCML1, SCN1B, SCN2B, SCN4B, SCT, SDC4, SDF2L1, SELENON, SERTAD1, SF3B2, SGCG, SH3KBP1, SH3RF1, SIPA1L3, SLC19A2, SLC24A3, SLC25A12, SLC25A25, SLC25A30, SLC25A34, SLC36A4, SLC41A1, SMAD3, SMAD7, SMARCE1, SMC5, SMCO1, SMIM12, SMPDL3A, SMS, SNAI3, SND1, SOAT1, SOCS6, SOD2, SOX17, SOX18, SPEN, SPHK1, SPINK1, SPP1, SPRY4, SPRYD3, SPX, SRPK3, SSPN, ST3GAL1, ST3GAL5, STAM2, STMN3, STRN, STX3, SUOX, TAF1D, TAMALIN, TBC1D8, TCAP, TCERG1, TCIM, TIMP1, TINAGL1, TINF2, TLR7, TM9SF2, TMEM140, TMEM165, TMEM183A, TMEM214, TMEM50A, TMEM52, TMT1B, TNFRSF10D, TNFRSF12A, TNFSF10, TNPO1, TOB1, TOB2, TP53INP2, TRAF7, TRAPPC11, TRIM25, TRIM63, TSPAN8, TSSK2, TTC38, TTLL7, TUBA4A, TUBB3, TUBG1, UAP1, UBE2Q2, UBLCP1, UBR7, UBXN2A, UCKL1, UGP2, UPK3A, UTS2, VEGFA, VPS9D1, WASL, WBP1L, WDR75, XPO6, YARS1, YIPF1, YJEFN3, YY2, ZDHHC11, ZDHHC13, ZDHHC17, ZFP91, ZHX2, ZMPSTE24, ZNF253, ZNF524, ZNF540, ZNF655, ZNF792, ZNF805

Column: 41467_2021_23579_MOESM6_ESM.xlsx-Sheet1-Symbol
Caption: We further clustered each gene set into co-expressed gene groups (see Methods). Supplementary Data **5**  Dataset 5
Genes (1019): A2M, ABHD1, ABHD17C, ABR, ABRACL, ABTB2, ACAA1, ACADS, ACE, ACIN1, ACKR3, ACO2, ACOT1, ACOT9, ACSL1, ACTC1, ACTN3, ACTR3, ACTR6, ACVR2A, ADAM19, ADAMTS12, ADAMTS2, ADCY4, ADCY9, ADCYAP1R1, ADGRL4, AGO4, AK1, AK9, ALDH18A1, ALDH1A1, ALDH1B1, ALDH4A1, ALDH6A1, ALG14, ALG2, ALG8, ALPK1, AMIGO1, ANGPT1, ANGPTL4, ANK1, ANKRD9, ANO5, AP1M1, APAF1, APC, APH1B, APLNR, ARHGAP17, ARHGAP21, ARHGAP26, ARHGDIB, ARHGEF15, ARHGEF2, ARID4A, ARID4B, ARL14EP, ARL15, ARL6IP5, ARMC10, ARNT2, ARPC3, ARRB2, ART3, ARVCF, ASAP2, ASB10, ASB11, ASB16, ASB2, ASF1A, ASH2L, ASPA, ASPH, ASPN, ATF4, ATG14, ATG16L1, ATG2B, ATG7, ATP2B1, ATP2B2, ATP5F1B, ATP5IF1, ATP5MC2, ATP6V0A2, ATP6V1A, ATP6V1E2, ATP8A1, ATXN1, AURKA, AVIL, AVPR1A, AZI2, B2M, B3GALNT1, B3GNT2, BACE2, BAG2, BAZ1A, BCL6B, BCOR, BEST3, BEX4, BGN, BLVRA, BMP5, BOLA3, BORA, BRCC3, BTG3, BTN2A1, C10orf62, C15orf61, C19orf33, C1orf54, C4orf46, CA2, CA3, CA4, CA8, CADM2, CALD1, CALU, CAMLG, CAND1, CAPN2, CAPN7, CARD6, CARNS1, CASKIN2, CAV1, CBFA2T3, CBR1, CBX6, CCDC102B, CCDC112, CCDC28B, CCDC59, CCDC69, CCDC91, CCR3, CCT5, CD14, CD24, CD300LG, CD34, CD44, CD63, CD68, CD69, CD93, CDC34, CDC37L1, CDC42EP1, CDC42EP3, CDC73, CDCA7L, CDK6, CDKN1B, CDNF, CECR2, CEND1, CEP295NL, CEP63, CEP85, CETN3, CFI, CGAS, CHAF1B, CHMP4A, CHST1, CIAO2B, CIPC, CIROZ, CLCN1, CLCN3, CLDN5, CLEC14A, CLEC2B, CLIP1, CLTCL1, CNDP2, CNN2, CNN3, CNOT12, CNOT7, CNRIP1, CNTNAP2, COA7, COL15A1, COL1A1, COL4A1, COL4A2, COL5A2, COL7A1, COQ10A, COQ3, CPD, CPEB2, CPEB3, CPT1B, CPT2, CPTP, CRADD, CREBZF, CRKL, CSGALNACT1, CSNK2A2, CSPG4, CSRNP1, CTH, CTTNBP2NL, CX3CL1, CXCL2, CXCR6, CXXC5, CYB5A, CYLD, CYP4X1, CYRIA, CZIB, DAB2, DAPK2, DBNL, DDIT4, DDN, DDOST, DECR2, DENND6A, DEPDC7, DERL2, DGKD, DHRS7C, DHX33, DIPK2A, DIXDC1, DNAI4, DNAJB1, DNAJC10, DNMT1, DOC2B, DOK7, DOP1A, DPF1, DRC4, DUSP23, DUSP26, DUSP8, DYSF, E2F3, EBNA1BP2, ECI1, ECSCR, EDNRB, EEA1, EED, EFNA1, EGFR, EGR1, EGR4, EHD2, EHD3, EIF2AK3, EIF2B3, EIF2B4, EIF3D, EIF4A2, EIF5B, ELFN1, ELK3, ELOB, EMC9, EMD, ENPP4, EPHA2, ERBIN, ERF, ERLIN2, ESCO1, ETFDH, EVI2B, EXOC4, EXOSC10, EXOSC3, EXTL1, F2R, FABP4, FAM131A, FAM13B, FAM151A, FAM184B, FAM219A, FAM43A, FAM53B, FAM78A, FBXL6, FBXO11, FBXO30, FBXO34, FCER1A, FCGR2C, FEZ2, FHL2, FHOD1, FKBP5, FLRT2, FLT1, FLYWCH1, FMC1, FNBP1, FNDC3B, FOXO1, FOXRED2, FRMPD1, FRY, FSCN1, FSD1L, FUNDC2, FXN, FYTTD1, FZD7, G6PC3, GAB1, GABARAPL1, GALNT15, GALNT3, GANC, GARIN5A, GAS2, GAS2L3, GASK1B, GATA2, GATD3, GCDH, GCLM, GGT7, GHITM, GIMAP4, GIMAP6, GIMAP7, GIMAP8, GIN1, GJA4, GMDS, GMFG, GNA13, GNG11, GOLGA8B, GON4L, GPAT3, GPATCH1, GPCPD1, GPLD1, GPR157, GPT2, GPX8, GUCA1A, GUCY1A1, GYG1, H4C3, HADHB, HAPLN3, HAUS2, HAVCR2, HBB, HBZ, HDAC3, HECTD2, HECTD4, HECW2, HERC1, HES1, HEY2, HGS, HIBADH, HIF1A, HIP1, HLA-B, HLA-DRA, HLA-F, HLF, HMGXB4, HNRNPLL, HOMEZ, HOXA13, HOXB6, HSD17B12, HSF4, HSP90AA1, HSPB2, HSPB6, HSPG2, HTATIP2, HTT, HYCC2, ICAM2, ID1, ID2, ID3, IDH2, IDI1, IDI2, IFI27, IFI44, IFI44L, IFI6, IFIT1, IFITM3, IFRD1, IFT25, IGF2, IGFBP2, IGFBP3, IGFBP4, IGFBP7, IKBKB, IKZF2, IL10RB, IL12RB2, IL17D, IL6R, IMMP1L, IMP4, IMPDH2, IQCK, IRF2BP2, ISCA2, ITGA1, ITGA3, ITGAD, ITGB2, ITIH4, ITPA, ITPRID2, JARID2, JSRP1, JUNB, JUP, KAT14, KAT7, KBTBD7, KCNC4, KCNJ12, KCNJ8, KDELR2, KDM3B, KDR, KDSR, KIAA0513, KIF16B, KIF20A, KLF2, KLF5, KLHDC1, KLHL5, KMT2C, KMT2D, KPNB1, KRCC1, LAMA4, LAMB1, LAMB3, LBHD1, LBP, LDHD, LDLR, LGALS4, LGALSL, LGI4, LIAS, LIMD1, LIPA, LMAN2L, LMNA, LMO1, LMTK2, LONRF2, LPIN1, LPL, LRP3, LRRC28, LRRC3B, LRRC8B, LRRK2, LSM11, LSMEM2, LTAP1, LTBP4, LTV1, LY6H, MAFF, MAFK, MALT1, MAP10, MAP2K3, MAP3K14, MAP4, MAPK12, MAPK8, MARCKSL1, MARF1, MAST2, MAST3, MAT2A, MBNL3, MBP, MCAM, MCL1, MCM8, MCTP1, MECOM, MED12, MED13L, MEF2C, METTL14, METTL21C, MGLL, MICB, MICOS10, MIDN, MIEF2, MIMS2, MKNK2, MKRN2, MLLT10, MLXIP, MLYCD, MMAB, MMP28, MMRN2, MN1, MNDA, MOB3C, MORC3, MPV17L, MRPL16, MRPL35, MRPL41, MRPS33, MRS2, MS4A4A, MS4A8, MSANTD3, MSH6, MSL3, MSRB1, MSRB2, MSTN, MTCH1, MTDH, MTERF4, MTHFR, MTMR3, MTRES1, MVD, MVP, MXRA5, MYBPH, MYD88, MYH7B, MYLK2, MYLK3, MYNN, MYO1B, MYOZ3, N4BP2L2, NAP1L4, NBAS, NCBP2, NCOA3, NCOR2, NDFIP2, NDUFB7, NDUFS2, NEDD9, NEK1, NEK10, NENF, NET1, NEXN, NFATC1, NFE2L1, NFIB, NFXL1, NID1, NIPBL, NKAPD1, NME1, NMNAT3, NNAT, NOAZFP, NOC3L, NOL3, NOL4L, NR0B2, NR3C2, NR4A1, NR4A2, NR4A3, NRARP, NRP1, NT5DC3, NTF4, NTMT1, NUDT16, NUP160, NUP50, NUP93, NXT2, ODC1, ODR4, OGN, OLFM4, OPTN, OR2A14, OR2A42, OR52K2, ORAI2, OSBPL10, OSGEPL1, OSGIN2, OSTC, OSTM1, P2RX5, P2RX6, PABPC4, PAFAH1B1, PAK1IP1, PANK2, PANK3, PANX1, PAQR3, PAQR8, PARN, PARP4, PAX3, PAXIP1, PBDC1, PCDH17, PCF11, PCMTD1, PCSK5, PDGFB, PDPN, PEBP4, PECAM1, PECR, PEG10, PERM1, PES1, PFDN4, PGAP1, PGBD4, PGS1, PHIP, PHKG1, PHLDA3, PHOSPHO2, PIK3AP1, PIK3R3, PILRA, PKD1L1, PLA2G15, PLEKHA1, PLEKHB2, PLEKHO1, PLK2, PLP2, PLPP3, PLPP7, PLS3, PMM2, PMP22, PMS1, PNPLA4, POGLUT2, PPARGC1A, PPFIA4, PPHLN1, PPIB, PPM1D, PPP1R12A, PPP1R1A, PPP2R1B, PPTC7, PRCP, PRDM4, PREPL, PRIMPOL, PRKAB1, PRKAG2, PRMT7, PRRG1, PRRT2, PRSS50, PSD4, PTCH1, PTGDS, PTOV1, PTPN3, PTPRS, PWP1, PWWP2A, PWWP3B, PXDN, PXMP2, PYCR1, RAB3A, RAB3D, RAB3IP, RAB4B, RAB9A, RABGGTB, RAI2, RALGPS1, RAMP1, RAMP2, RAMP3, RAN, RARRES1, RASGRP3, RASSF1, RBBP6, RBM23, RBM27, RBMS2, RBPJ, RBX1, RC3H1, RC3H2, RCC2, REEP2, REEP6, RELT, REPS1, RERE, REXO2, RGL1, RHBDD2, RHOC, RICTOR, RILP, RIMKLB, RLF, RMND5A, RNASE1, RNF111, RNF114, RNF125, RNF145, RNF149, RNF152, RNF214, RORC, RPGR, RPL21, RPL24, RPN1, RPS25, RSBN1L, RTTN, RUNDC3A, RXRA, RYK, S100A1, S100A3, SAA1, SAA2, SAMD4A, SAMD8, SAMM50, SARDH, SCGB1D2, SCML1, SCN1B, SCN2B, SCN4A, SCN4B, SCT, SDC4, SDF2L1, SEC11C, SELENON, SERF2, SERPINH1, SERTAD1, SETX, SF3A3, SF3B2, SGCG, SGF29, SGPL1, SH3KBP1, SH3RF1, SHISA4, SIGLEC5, SIPA1L3, SIRPD, SIRT5, SLC13A4, SLC16A14, SLC16A3, SLC19A2, SLC1A4, SLC24A3, SLC25A12, SLC25A25, SLC25A30, SLC25A34, SLC25A42, SLC2A3, SLC36A4, SLC38A3, SLC41A1, SLC9A6, SMAD3, SMAD7, SMARCE1, SMC5, SMCO1, SMIM12, SMPDL3A, SMS, SNAI3, SND1, SNRNP48, SNRPN, SNW1, SNX5, SOAT1, SOCS6, SOD2, SOX17, SOX18, SPEN, SPHK1, SPINK1, SPP1, SPRY4, SPRYD3, SPX, SRA1, SRGN, SRPK3, SSPN, ST3GAL1, ST3GAL5, ST8SIA2, STAG1, STAG2, STAM2, STK4, STMN2, STMN3, STRN, STX3, STX8, SUDS3, SULF2, SULT1C4, SUOX, SUZ12, SVEP1, SVIL, SVIP, SWT1, SYT11, TAB2, TACC1, TAF1D, TAGLN2, TAMALIN, TANGO6, TAS2R39, TBC1D24, TBC1D8, TBK1, TCAP, TCEA1, TCEANC, TCERG1, TCF4, TCIM, TCN2, TEK, THPO, THUMPD2, TIMP1, TINAGL1, TINF2, TIRAP, TLE1, TLN2, TLR7, TM4SF1, TM9SF2, TMA7, TMBIM4, TMEM128, TMEM131, TMEM140, TMEM165, TMEM183A, TMEM214, TMEM33, TMEM50A, TMEM52, TMEM63C, TMLHE, TMT1B, TNFRSF10B, TNFRSF10D, TNFRSF12A, TNFSF10, TNPO1, TOB1, TOB2, TOMM7, TP53INP2, TPCN1, TPM1, TPM4, TRAF7, TRAPPC11, TRIM16, TRIM25, TRIM63, TRMT112, TRMT44, TRUB2, TSHZ1, TSN, TSPAN13, TSPAN8, TSPYL2, TSSK2, TTC38, TTLL3, TTLL7, TUBA4A, TUBB3, TUBG1, TUBGCP6, TUSC3, TXLNB, TXNDC17, UAP1, UBA7, UBAP2, UBE2G1, UBE2Q2, UBLCP1, UBN2, UBR7, UBXN2A, UCKL1, UFD1, UFL1, UGP2, UGT3A1, UNC13B, UNC13C, UPK3A, UQCRQ, USP38, USP46, USP6, UTP23, UTS2, VCAM1, VEGFA, VEGFB, VEGFD, VPS13C, VPS9D1, WASL, WBP1L, WDR75, XIAP, XPO6, YARS1, YEATS2, YIPF1, YJEFN3, YY2, ZBTB24, ZBTB40, ZC3H14, ZDHHC11, ZDHHC13, ZDHHC17, ZFP91, ZHX2, ZIC1, ZMPSTE24, ZNF138, ZNF148, ZNF24, ZNF248, ZNF253, ZNF280D, ZNF384, ZNF510, ZNF524, ZNF540, ZNF543, ZNF592, ZNF652, ZNF655, ZNF710, ZNF783, ZNF786, ZNF792, ZNF805, ZSCAN30, ZSWIM6

Column: 41467_2021_23579_MOESM16_ESM.xlsx-Figure_3D-Unnamed_0
Genes (31): APAF1, ARHGEF2, BTN2A1, CPD, CRKL, DIPK2A, E2F3, FBXO34, GALNT3, GNA13, GYG1, HSP90AA1, MAST3, MCL1, MICB, MIDN, MORC3, NFE2L1, OSTM1, PAFAH1B1, PPP1R12A, PSD4, RNF145, RSBN1L, SLC2A3, TBK1, TMEM33, TOB1, TSHZ1, USP38, ZNF786

Column: 41467_2021_23579_MOESM16_ESM.xlsx-Figure_4B-Unnamed_1
Genes (70): ACTN3, ACTR3, AK1, ANKRD9, ARPC3, CASKIN2, CBX6, CD63, COL7A1, CPEB3, CPT1B, DDOST, DNAJB1, DPF1, EBNA1BP2, EGR1, FKBP5, FOXO1, GABARAPL1, GMDS, HES1, HGS, HIBADH, ID1, ID2, ID3, IFI6, IL6R, IMPDH2, ITGB2, KPNB1, MAP3K14, MAST2, MAT2A, MVP, NCOR2, NEDD9, NOL3, NR4A1, NUP93, OPTN, PABPC4, PDGFB, PPARGC1A, PRDM4, PREPL, RASSF1, RPN1, RXRA, SERTAD1, SH3KBP1, SLC25A12, SMAD3, SND1, SOX17, SPP1, SRPK3, STAM2, TBC1D8, TIMP1, TINF2, TOB1, TRIM63, TUBA4A, TUBB3, TUBG1, VEGFA, WASL, XPO6, ZMPSTE24

Column: 41467_2021_23579_MOESM16_ESM.xlsx-Figure_4C-Input_to_DREM
Genes (220): ABHD17C, ABRACL, ACADS, ACOT1, ACTN3, ACTR3, ADCY9, AK1, ALDH18A1, ALDH4A1, ALG14, ALG2, ALG8, ALPK1, ANK1, ANKRD9, AP1M1, APAF1, ARHGDIB, ARL6IP5, ARNT2, ARPC3, ART3, ARVCF, ATP6V1E2, BCL6B, BGN, BORA, C15orf61, CA2, CA3, CADM2, CARNS1, CASKIN2, CBX6, CCDC91, CD63, CD68, CHMP4A, CIAO2B, CNDP2, CNN2, COA7, COL7A1, COQ10A, COQ3, CPEB3, CPT1B, CPTP, CSRNP1, DBNL, DDOST, DECR2, DHRS7C, DNAJB1, DNAJC10, DOK7, DPF1, DUSP23, DUSP26, DYSF, EBNA1BP2, ECI1, EGR1, ERF, EXTL1, FAM53B, FBXL6, FEZ2, FHOD1, FKBP5, FMC1, FOXO1, FXN, G6PC3, GABARAPL1, GIMAP6, GIMAP8, GJA4, GMDS, GMFG, HAVCR2, HES1, HGS, HIBADH, HSPB6, HTATIP2, ID1, ID2, ID3, IDI1, IDI2, IFI6, IL10RB, IL6R, IMPDH2, ITGB2, JARID2, KDELR2, KLF2, KPNB1, LDHD, LDLR, LIAS, LPIN1, LRP3, LSMEM2, LTBP4, MAFF, MAP3K14, MAST2, MAT2A, MBP, MIMS2, MKNK2, MKRN2, MLYCD, MN1, MSRB2, MVP, MXRA5, MYLK2, NCOR2, NEDD9, NMNAT3, NOL3, NR4A1, NRARP, NUP93, NXT2, OPTN, OSTC, PABPC4, PCMTD1, PDGFB, PEBP4, PERM1, PMP22, PNPLA4, PPARGC1A, PPP1R1A, PRDM4, PREPL, PRKAG2, PTOV1, PTPN3, PXMP2, PYCR1, RAB4B, RAMP1, RARRES1, RASSF1, RERE, RHBDD2, RILP, RNF114, RPN1, RXRA, S100A1, SAA1, SAA2, SAMD4A, SAMM50, SCML1, SCT, SDC4, SDF2L1, SERTAD1, SH3KBP1, SIPA1L3, SLC19A2, SLC24A3, SLC25A12, SLC41A1, SMAD3, SMCO1, SMPDL3A, SMS, SNAI3, SND1, SOAT1, SOX17, SOX18, SPP1, SPRY4, SPRYD3, SRPK3, SSPN, ST3GAL1, ST3GAL5, STAM2, STMN3, TBC1D8, TCIM, TIMP1, TINAGL1, TINF2, TM9SF2, TMEM140, TMEM50A, TMEM52, TNFSF10, TOB1, TRIM63, TSPAN8, TUBA4A, TUBB3, TUBG1, UCKL1, UPK3A, VEGFA, VPS9D1, WASL, XPO6, YARS1, YIPF1, ZHX2, ZMPSTE24, ZNF524, ZNF540

Column: 41467_2021_23579_MOESM16_ESM.xlsx-Figure_5A-Unnamed_0
Genes (114): A2M, ACE, ADGRL4, ALDH1B1, APLNR, ARHGEF15, ARL15, ASAP2, ASPN, ATP5F1B, AVPR1A, BACE2, BGN, BOLA3, C1orf54, CALD1, CARD6, CAV1, CBR1, CD14, CD300LG, CD34, CDK6, CLDN5, CLEC14A, CLEC2B, CNN3, COL1A1, COL4A1, COL4A2, COL5A2, CSGALNACT1, CTTNBP2NL, CYP4X1, DAB2, ECSCR, EDNRB, EFNA1, EHD2, ELK3, EMD, F2R, FCER1A, FSCN1, GAS2L3, GASK1B, GATD3, GHITM, GNG11, GPX8, GUCY1A1, HECW2, HLA-B, HSPG2, ICAM2, IFI27, IFITM3, IGF2, IGFBP4, IGFBP7, ITGA1, KCNJ12, KCNJ8, KDR, KLHL5, LAMA4, LAMB1, LIPA, LRRC3B, MAPK12, MARCKSL1, MCAM, MCTP1, MECOM, MGLL, MMRN2, MSTN, MYO1B, NDUFS2, NID1, NRP1, OGN, PARP4, PCDH17, PCSK5, PECAM1, PLK2, PLS3, PPIB, PRCP, PXDN, RAMP2, RGL1, RHOC, RMND5A, RNASE1, SERPINH1, SLC16A14, SULF2, SVEP1, SYT11, TACC1, TAGLN2, TCF4, TEK, TM4SF1, TPM4, TRMT112, TSPAN13, TUSC3, UNC13C, UQCRQ, VEGFB, VEGFD

Column: 41467_2021_23579_MOESM16_ESM.xlsx-Figure_5B-Nodes
Genes (39): A2M, APLNR, ARHGEF15, BACE2, BGN, CALD1, CAV1, CD14, COL1A1, COL4A1, COL4A2, COL5A2, CSGALNACT1, DAB2, EFNA1, F2R, GNG11, HSPG2, IGF2, IGFBP4, ITGA1, KCNJ12, KCNJ8, KDR, LAMA4, LAMB1, MAPK12, MCAM, NID1, NRP1, PCSK5, PECAM1, PPIB, RHOC, SERPINH1, TEK, TPM4, VEGFB, VEGFD

Column: 41467_2021_23579_MOESM16_ESM.xlsx-Figure_6A-Unnamed_0
Genes (14): ANGPTL4, CX3CL1, CXCL2, DDIT4, DNMT1, EPHA2, FHL2, GPAT3, IMP4, ITPA, NR4A2, NR4A3, PPTC7, TP53INP2

Column: 41467_2021_23579_MOESM16_ESM.xlsx-Figure_6B-Unnamed_0
Genes (11): ADCY4, CD44, COL15A1, EVI2B, GIMAP7, HLA-DRA, HLA-F, IFI44, IFI44L, PTGDS, UBA7

Column: 41467_2021_23579_MOESM16_ESM.xlsx-Figure_6C-Unnamed_0
Genes (222): ABR, ABTB2, ACIN1, ACTR6, ACVR2A, AK9, ANGPT1, APC, ARHGAP21, ARID4A, ARID4B, ASH2L, ATG16L1, ATG2B, ATG7, ATP2B2, ATP5MC2, ATP6V0A2, ATP8A1, ATXN1, BLVRA, CA4, CAND1, CAPN7, CCDC28B, CCDC59, CD24, CDC73, CECR2, CEND1, CEP63, CHST1, CLCN3, CLTCL1, CPEB2, CRADD, CREBZF, CYB5A, DIXDC1, DOP1A, EEA1, EED, EGFR, EHD3, EIF2B3, EIF4A2, ELOB, ERBIN, ERLIN2, ESCO1, EXOC4, EXOSC3, FAM131A, FAM184B, FBXO11, FCGR2C, FRY, GGT7, GIN1, GON4L, GPATCH1, GPLD1, GUCA1A, H4C3, HAPLN3, HAUS2, HBZ, HDAC3, HECTD4, HIF1A, HLF, HMGXB4, HNRNPLL, HOXB6, HSD17B12, HTT, IFT25, IGFBP2, IKZF2, ITGA3, ITGAD, JUP, KAT14, KAT7, KBTBD7, KCNC4, KDM3B, KIF16B, KIF20A, KLHDC1, KMT2C, KMT2D, KRCC1, LGALSL, LMTK2, LONRF2, LRRC28, LRRK2, LSM11, MALT1, MAPK8, MARF1, MBNL3, MCM8, MED12, METTL14, MLLT10, MS4A4A, MS4A8, MSH6, MTERF4, MTMR3, MYNN, NBAS, NCOA3, NDFIP2, NEK1, NEK10, NFATC1, NFIB, NFXL1, NIPBL, NUP160, ODR4, OLFM4, ORAI2, PANK2, PAQR3, PARN, PAX3, PAXIP1, PDPN, PECR, PFDN4, PGAP1, PHIP, PHOSPHO2, PIK3AP1, PMS1, POGLUT2, PPHLN1, PRIMPOL, PRKAB1, PTCH1, PTPRS, PWWP2A, RAB9A, RALGPS1, RASGRP3, RBM23, RC3H2, REPS1, RLF, RNF111, RNF214, RTTN, RUNDC3A, RYK, SARDH, SETX, SGF29, SGPL1, SLC16A3, SLC25A25, SLC38A3, SLC9A6, SNRNP48, SNRPN, SNW1, STAG2, STK4, STMN2, STX8, SUDS3, SULT1C4, SUZ12, SWT1, TAB2, TANGO6, TBC1D24, TBK1, TCEA1, TCEANC, TCN2, THPO, THUMPD2, TLE1, TLN2, TMEM128, TMEM131, TMLHE, TNFRSF10B, TOMM7, TPCN1, TRIM16, TRMT44, TSN, TXNDC17, UBAP2, UBN2, UFD1, UFL1, UGT3A1, UNC13B, USP46, UTP23, VCAM1, VPS13C, XIAP, ZBTB40, ZC3H14, ZIC1, ZNF138, ZNF148, ZNF24, ZNF248, ZNF280D, ZNF510, ZNF543, ZNF652, ZNF710, ZSCAN30

Column: 41467_2021_23579_MOESM16_ESM.xlsx-Figure_7-Gene
Genes (20): ACOT1, ACTN3, COL7A1, CPT1B, EGR1, FLT1, FOXO1, HES1, ID1, ID3, IL6R, ITGB2, LDLR, MYBPH, NR4A1, PDGFB, PPARGC1A, SMAD3, TUBG1, VEGFA

Column: 41467_2021_23579_MOESM16_ESM.xlsx-Figure_7-Gene_1
Genes (22): A2M, ACE, ACO2, CAV1, CD34, CD44, COL4A1, COL4A2, ELK3, F2R, HIF1A, IFI44, IFI44L, IGF2, ITGA1, KDR, LAMA4, LIPA, MSTN, NDUFS2, TEK, VEGFB
